Paper: PMC9759531
Source: Rummagene, which extracts columns of genes from supplementary tables. Genes are given as human symbols even where the study used another organism, and not in the table's order.

Column: 41467_2022_35557_MOESM1_ESM.pdf-8-Unnamed_0
Caption: stable 293FT-GFP-RFP-LC3 reporter cells, which displayed uniform and evenly distributed red/green fluorescence (Supplementary Fig. **S1a**)  Supplementary Information
Genes (38): USP3, USP10, USP25, USP21, USP5, USP20, USP22, USP38, USP36, USP30, USP1, USP16, USP4, USP19, USP39, USP27X, USP29, USP8, USP26, USP35, USP2, USP11, USP18, USP37, USP46, USP44, USP13, USP12, USP6, USP14, USP33, USP45, USP24, USP43, USP7, USP15, USP42, USP40

Column: 41467_2022_35557_MOESM1_ESM.pdf-9-USP47
Caption: stable 293FT-GFP-RFP-LC3 reporter cells, which displayed uniform and evenly distributed red/green fluorescence (Supplementary Fig. **S1a**)  Supplementary Information
Genes (6): USP48, PAN2, USP49, USP51, USP50, USP53

Column: 41467_2022_35557_MOESM1_ESM.pdf-10-Unnamed_1
Caption: stable 293FT-GFP-RFP-LC3 reporter cells, which displayed uniform and evenly distributed red/green fluorescence (Supplementary Fig. **S1a**)  Supplementary Information
Genes (31): USP6, USP51, USP20, USP40, USP13, USP12, USP10, USP19, USP14, USP45, USP50, USP27X, USP53, USP25, USP35, USP46, USP4, USP29, USP3, PAN2, USP8, USP18, USP22, USP7, USP37, USP2, USP38, USP21, USP1, USP5, USP39

Column: 41467_2022_35557_MOESM1_ESM.pdf-11-Unnamed_0
Caption: stable 293FT-GFP-RFP-LC3 reporter cells, which displayed uniform and evenly distributed red/green fluorescence (Supplementary Fig. **S1a**)  Supplementary Information
Genes (13): USP36, USP43, USP15, USP16, USP47, USP42, USP26, USP49, USP24, USP44, USP30, USP33, USP11
